Paper: PMC8788079
Gene lists read by software from the paper's tables and supplementary files (Rummagene). Names were converted to human gene symbols, whatever the organism studied; row order is not kept.

Column: 13046_2021_2200_MOESM2_ESM.docx-5-Name
Caption: the writer complex, only METTL3 was upregulated in LUAD as determined by ELISA (Fig. **1**)  Additional file 2
Genes (27): ALDOA, ALKBH5, ATP5IF1, ENO1, ENO2, ENO3, FUCA1, GAPDH, GPI, HK2, HSPE1, IGF2BP1, IGF2BP2, IGF2BP3, LDHA, METTL3, NAPSA, PFKL, PGAM1, PGK1, PGK2, PKM, YTHDC1, YTHDC2, YTHDF1, YTHDF2, YTHDF3
